Paper: PMC5929547
Gene lists read by software from the paper's tables and supplementary files (Rummagene). Names were converted to human gene symbols, whatever the organism studied; row order is not kept.

Column: pone.0196635.s003.xlsx-Sheet1-S3_Table_The_enrichment_of_111_transcription_factor_within_psoriasis_association_regions
Caption: 4.09, p = 2.50E-3 that significantly bind with psoriasis genetic variants (Fig 2 and **S3 Table**)  The enrichment of 111 transcription factors within psoriasis association regions.(XLSX)  Click here for additional data file
Genes (111): ASH2L, MTA2, RAD21, GABPA, EBF1, DPF2, SMAD5, MEF2C, ATF2, CEBPB, ZNF592, TBP, CHD4, REST, IKZF2, STAT3, ZBED1, EED, ZEB1, NSD2, ZZZ3, BATF, BMI1, TCF12, CUX1, EZH2, NBN, NFE2, SKIL, JUNB, ZNF143, KDM5A, CREM, CBX3, YBX1, RUNX3, ESRRA, RELB, CHD1, SRF, RCOR1, E2F4, CTBP1, CTCF, TBX21, HSF1, ZNF207, CBX8, HDAC2, BCLAF1, MYB, NFXL1, ETV6, USF1, RFX5, IKZF1, POLR2A, HCFC1, BRCA1, TARDBP, MTA3, NFYB, BCL11A, RBBP5, ZBTB40, TBL1XR1, ELK1, NR2C1, ZNF24, TCF7, FOXK2, MAFK, IRF5, CHD7, NR2C2, GATAD2B, TF, CBFB, HDGF, CEBPZ, MAZ, SMARCA5, ATF7, ZNF384, WRNIP1, TAF1, RAD51, BACH1, ARID3A, MXI1, SMC3, MAX, ZNF687, KDM1A, BHLHE40, CBX5, NR2F1, NFIC, ZNF217, EP300, UBTF, SIN3A, RB1, JUND, TRIM22, IRF3, ELF1, PKNOX1, ZSCAN29, STAT1, MLLT1

Column: pone.0196635.s004.xlsx-Sheet1-Unnamed_10
Caption: at least one of the five core histone marks in CD4+ primary T cells (**S4 Table**)  The 654 potential putative functional variants within psoriasis GWAS regions.(XLSX)  Click here for additional data file
Genes (60): TAGAP, SETD1A, YDJC, C8orf82, B3GNT2, COQ10A, RUNX3, SEZ6, TNFAIP3, STAT2, ERAP2, KLF4, TYK2, CTF1, IL23R, QTRT1, LCE3A, SERPINB8, ERAP1, IL13, SLC9A8, SNAI1, FAP, SLC45A1, REL, CAVIN1, IL12B, ETS1, PSMA6, ELMO1, FBXL19, ZC3H12C, CS, PRORP, PAN2, POLI, TNIP1, IFIH1, IL23A, PDE4A, REV3L, ORAI3, IL12RB2, LCE3D, LCE3B, UBLCP1, STARD6, SLC60A2, SLC39A5, UBE2L3, RNF114, ANKRD52, SPATA2, STAT3, NFKB1, ZNF232, TRAF3IP2, ZNF816, HSD3B7, CNPY2
